Gene lists read by software from the paper's tables and supplementary files (Rummagene). Names were converted to human gene symbols, whatever the organism studied; row order is not kept.

Genes (12): ANGPT2, EIF3A, IFNA2, IFNG, IFNL1, IRF7, KLF8, MAPK1, PAF1, STAT1, TLR3, TSPYL5
Column: v1.xml-Table_2-Upstream_regulator

Genes (12): CMPK2, EIF2AK2, HERC6, IFI44L, IFIT1, IFIT3, LY6E, MX1, PLSCR1, RIGI, STAT1, USP18
Column: v1.xml-Table_3-Gene

Genes (34): ADAMTS6, ALOX5, APOL3, ARSA, ARSB, BCL2L15, BST2, C17orf75, CACNA1D, CD80, DUSP5, ECHDC3, EPSTI1, FGR, GSTM1, HDAC4, HERC5, IFI44, IRF7, ISG15, ISG20, ITGAX, LTBP1, NCOR2, NFE2L3, PARP12, PPT2, RABGAP1L, RASA3, S100A10, SBNO2, STAMBPL1, STK32C, TNK2
Column: v1.xml-Table_4-Unnamed_5

Paper: PMC4497927
